Paper: PMC11519927
Gene lists read by software from the paper's tables and supplementary files (Rummagene). Names were converted to human gene symbols, whatever the organism studied; row order is not kept.

Column: 41525_2024_Article_442.nxml-Table_2-Gene
Genes (9): CFH, CFHR5, CFI, DNAH3, MAP1S, OSGIN2, PRXL2C, RGS7, SLC16A8
